Paper: PMC4580625 (part 5 of 22)
Source: Rummagene, which extracts columns of genes from supplementary tables. Genes are given as human symbols even where the study used another organism, and not in the table's order.

Column: pone.0138726.s006.xlsx-Immune_molecular_modules-LTA_mod
Genes (93): MAGEH1 HABP4 THOC3 ACTR6 LDLRAP1 OCIAD2 ANKH LCK EPS8L2 SLC37A4 NCOR2 MACO1 USP20 WDR89 ZBTB9 PRPS1 ATP6V0E2 DIMT1 TUBD1 TLE5 FBXW4 NKRF ORC5 PCED1B S1PR1 PLEKHB1 SLC25A23 NUDCD3 OGFOD1 TMEM263 GAMT MORC2 EEIG1 TACO1 LDHB CD27 CD3E TRAF2 PRKAR1B PELP1 ANKRD46 IGSF8 SPTAN1 MPI FLT3LG SKAP1 FBXO31 APBB1 C3orf18 GRAP2 NR2C2AP LSR HSD17B8 TDP1 MZT2A TUT1 PRDX2 ZNF512 STAMBPL1 CDC37L1 SLAIN1 DPH5 SVIP SNTA1 MORC4 TMEM25 LTA ST3GAL3 PJA1 BEX2 PEBP1 IFT38 FAM162A SOD1 CCR7 MAGED1 MRPL50 RASSF7 HDHD3 TMEM106C ATIC CDC25B GPX7 ASF1A ALDH18A1 C12orf57 NDUFAF4 MTRFR BIN1 RRP1B SIRPG POLR1E NEIL2

Column: pone.0138726.s006.xlsx-Immune_molecular_modules-LTB_mod
Genes (98): PITPNB KYAT1 PYGO2 EEF1D ACP6 C12orf76 ZNF775 CD40LG ARHGEF18 LIMS2 OCIAD2 PPP2R3B ZSWIM1 GNB1L MAL LPCAT4 CHMP7 RAPGEF6 GCSAM ANAPC16 CRIP2 PSIP1 OMA1 RPL13 APBA3 ZNF140 ZNF671 CLN5 MAP4K2 CEACAM21 NSUN5 IL24 TRADD SIT1 WNT10A CD27 CCR6 EBPL BOLA1 PI16 EPHB6 ISCA2 CPTP CBX7 TSTD1 TBC1D10C TRAF3IP2 PIM2 PRG4 ALDOC PLD6 SNRNP35 NOSIP AQP3 DAXX RASSF7 NFS1 ID3 POLR1H FBLN5 HAX1 CCR7 HEXD C19orf25 KLHL22 TMEM186 RAB3IP NCK2 FUNDC1 LYRM9 LTB KCNH2 TNFAIP8 FAM220A LTA MALSU1 MITD1 TUBD1 HMCES CCDC71 RPA3 LIMD2 GRAP BET1L SSTR3 SLAMF1 CSTF1 TTC9 ACAP1 AGMAT UBE2D2 TERF2 IZUMO4 DALRD3 SUSD3 VAPB PKIA SESN3

Column: pone.0138726.s006.xlsx-Immune_molecular_modules-LTBP1_mod
Genes (99): GATA1 ITGA2B TMCC2 GNG11 CXCL5 TNFSF4 BEND2 NRGN NPRL3 SMIM24 HBG1 PDZK1IP1 H2BC11 ELOVL7 PPBP IFIT1B ITGB5 CLDN5 CA2 GYPC ACRBP UBXN6 PEAR1 XK SH3BGRL2 HAGH PLEK2 MEIS1 TREML1 ITGB3 TSPAN5 UBB TAL1 SMIM5 STRADB TNS1 PCSK6 ABLIM3 H3C10 MAP1A TSPAN9 GUCY1B1 PGRMC1 RUNDC3A AQP10 SPARC DCAF12 MFAP3L SMOX PRKAR2B LTBP1 MIMS2 MFSD2B TRIM58 PF4 FAXDC2 HBQ1 PF4V1 VWCE PTGDR2 FSTL1 UBL4A ENKUR TPM1 MYL9 TMOD1 PBX1 SLC6A8 GNAZ GP9 IGIP MPIG6B CAVIN2 OSBP2 SIGLEC8 TTC7B MAP3K7CL MYLK DMTN CTTN CTDSPL PDE5A MYL4 GFI1B SLC25A39 PTGS1 RHOBTB1 ESAM GIMAP7 CMTM5 SPOCD1 NT5M HEMGN TUBB1 TMEM40 AKAP19 GMPR PTCRA KLF1

Column: pone.0138726.s006.xlsx-Immune_molecular_modules-LTBP2_mod
Genes (100): C1RL MBOAT2 MCTP2 STK10 ZSWIM8 RPS6KA1 PIK3CD BIN2 IL1R1 MAPK1 NIBAN1 CRKL KMT5B PHTF1 PLIN4 CCNJL GMCL1 DAPK2 LTBP2 UNC13D TMX4 PCYT1A LMTK1 SIPA1 SOS2 GATAD2A SULT1B1 STEAP4 PYGL CMTM1 MANSC1 STXBP5 THOC5 MED12 EXTL3 CAB39 MSRB3 ST3GAL4 ATP7A VPS8 SORL1 PPM1A SEPHS2 IGF2R NCOA1 ACTN4 ZNF319 CPD AREL1 MAML1 BCORL1 MAST3 MAEA ITGAX PCNX1 ARID3B MGAM SLK PREX1 CAMK2G SLCO4C1 RAB36 APMAP SVIL CSNK1D STAT5B MBP PXN NBEAL2 BCAS3 TMEM184B SSH3 MYO1F VPS4B KIF3C DNM2 FURIN RAB27A TGFA MYH9 TLR8 AKNA CDC42SE1 SLC25A44 FAM217B NATD1 ABHD2 RALGAPA2 RAB5B CALCOCO1 PTPRJ TAS2R40 KDM5B ITCH TAOK2 IGF1R E2F3 ARHGAP9 PPP1R12A IRF2BPL

Column: pone.0138726.s006.xlsx-Immune_molecular_modules-LTBP3_mod
Genes (96): TNFRSF25 GPRASP1 RAB15 CCDC66 GALT ZBTB46 APBA2 NIPAL3 ITGA6 USP20 TMC8 PLCG1 NDRG2 SATB1 PBX4 IL11RA PRKCQ MGAT4A ECHDC2 RHPN1 TLE2 CHD3 CDC50B RASGRP1 ROBO3 SYNGAP1 NAP1L4 ENO2 SNPH RIC8B ASIC3 LAT ULK3 PPP1R3F AMIGO1 BCL11B TPM2 ZNF512B SLC2A4RG CCDC85C MLLT3 LRATD2 LMTK3 LINS1 RASGRF2 DOCK9 CACNA1H ABI2 ATG9B SPOCK2 NLGN2 SFI1 ZNF862 LTBP3 NMT2 MFGE8 KLHL3 LEF1 CD6 APBB1 OXNAD1 TESPA1 NAP1L3 ARMCX4 DYRK2 MTA3 TRAF1 DNAJA4 CTSF THEM4 RTL10 TMEM25 TC2N DGKA PLEKHG4 ATP8B2 SEMA6C GALNT12 TCF7 EVL TRABD2A PLXDC1 CAMK4 SLC22A17 ETS1 BICDL1 WWP1 RNF157 HID1 CDC25B OBSCN FITM2 SFXN1 ZCCHC14 ITK ENOSF1

Column: pone.0138726.s006.xlsx-Immune_molecular_modules-LTBP4_mod
Genes (96): NAE1 ZFYVE28 RBL1 MIGA2 NMT2 KIF22 ZNF831 WDR54 FHIP2B DNAJA4 FBF1 GALNT12 BUB3 BCL9L SARM1 LPIN1 EVA1C GDF11 SLC39A13 PCYT2 TMC6 PCBP4 RASGRP1 PPP1R13B KLF12 TRAF1 DLG3 LAT ENO2 LTBP4 TMEM116 TC2N TMC8 CHD3 WNT10B SAMD10 ABCC10 KIF3A TMEM120B SIGIRR LAX1 CD96 RLIG1 RPTOR HEMK1 BMPR1A VILL DGKE ZSWIM5 MLLT6 ABCB8 SEMA4F RIC8B ABI2 MYO19 P4HTM CENPT CLSTN1 DDX56 NRBP2 NLRC3 B4GALT3 ULK3 CCDC136 BICDL1 POMGNT1 RORA FAHD2A CROCC ATG16L1 RAB11FIP5 ZBTB14 GRM2 MAP3K12 SLC2A4RG AMMECR1 ST6GALNAC6 LANCL1 AK1 ARHGEF3 ECHDC2 SPEF2 ANKRD39 ZMYND11 EVL RASA3 BTBD6 C3orf18 DYRK2 PRKCQ CTSF CDC25B SPOCK2 ABCA3 ZFP90 HAUS3

Column: pone.0138726.s006.xlsx-Immune_molecular_modules-MANF_mod
Genes (100): COPS4 C1orf216 PHPT1 GPN1 CCDC85B BBLN ACADS SDF2L1 PLEKHF1 DNAJC17 PPM1G CIAO2B KEAP1 MED19 PAXX STK39 COMMD7 PSMC4 GCHFR DOLPP1 PDZD11 PLAAT4 TSFM EBP CYB5B R3HCC1 PPIB UQCC3 NAXE NDUFB7 ZCCHC17 NABP2 GOT1 GZMA TRPV2 MRPL47 EID2 EOMES POLR2G PSMC3 CCDC107 HDDC2 TBCB LSM1 MON1A POMGNT2 CISD3 SSBP4 CCDC12 MRPL22 PDIA4 MANF KIFAP3 RNASEH2A PITHD1 DCUN1D5 FBXW5 MTA2 ARMC6 COMTD1 HSPBP1 SSR4 TIMM23 RHOC PTPN7 HENMT1 MCRIP1 CDIP1 STX8 POP7 EIF2B2 TMEM109 SLC25A10 NKG7 GZMM H2AX DSTN STUB1 SELENOW NUBP2 CDK2AP2 CCDC28B NDUFS3 PIN1 CTBP1 SLC52A2 PBDC1 MSMO1 NDUFA6 CD99 NDUFB2 ZNF428 HCST ACOT7 FEN1 PCNA POP4 CALR XBP1 BCL7C

Column: pone.0138726.s006.xlsx-Immune_molecular_modules-MDK_mod
Genes (96): ABTB2 MX1 TRIM5 IFIT2 IFIH1 PCGF5 IRF7 BLZF1 GALM TRIM26 DZIP1L OAS3 SERPING1 TDRD7 CACNA1A IL1RN CHMP5 RBCK1 TRIM6 LAMP3 PNPT1 IFI44 ISG20 SHFL TMEM123 CHRNB1 IFI6 GBP4 TNFAIP6 KPTN HERC6 OASL RSAD2 HES4 ISG15 MX2 PHF11 SPATS2L PARP9 MATCAP1 CMTR1 HNRNPLL MAD2L1BP BATF2 IFITM3 CD274 RSPH9 ETV7 IFIT3 NTNG2 NUB1 TNFSF13B IFI35 IFIT1 LYSMD2 SAMD9 IFITM1 IFI16 TRIM22 OAS1 MOV10 TNFSF10 UBE2L6 ZNF684 HERC5 DHX58 ACOT9 USP18 RIGI GTPBP2 DDX60L C1GALT1 KIAA0319L PML ZBP1 MDK DRAP1 TREX1 TLDC2 GRAMD1B EXOC3L1 CMPK2 NDC80 IFT56 CCDC146 PARP10 PARP12 IFIT5 NT5C3A AGRN DOCK4 PLSCR1 NAPA OAS2 FRMD3 TOR1B

Column: pone.0138726.s006.xlsx-Immune_molecular_modules-MIF_mod
Genes (99): SRM RPL13A ADSL SNRPD2 MRPL2 RPL35 SNAP47 RRS1 APRT THYN1 C1QBP MRPS21 CCDC167 FARSB CUTA MAD1L1 C19orf53 TFAP4 MRPL4 PELP1 DGCR6L METTL26 FAM3A DNPH1 AIP VPS51 SF3A2 RPS10 SAE1 RPL19 SRP68 CCT7 IMP3 RPL36 ANP32B USP5 RPL13 THAP11 ECI2 NOP53 RPS3 RANGAP1 PRPF31 RUVBL1 ZNF32 TRAPPC6A ARFRP1 NSMCE1 RPS15 MPI MIF FAM174C NR2C2AP RPLP0 PAFAH1B3 GOT2 MRPL11 DCP1B MRPL24 PINX1 ZNF444 PSMC5 LONP1 MRPS2 DMAC1 PRDX2 MZT2A NHP2 METTL5 GTF3A CCDC107 CLPP LYRM4 MZT2B FBL RPL27A SERGEF RACK1 THAP4 MRPS26 RAN GADD45GIP1 HDDC3 ARL2 EDF1 MICOS13 NOB1 PLSCR3 SCAMP3 FAM162A DCAKD ABHD14B SURF2 SGF29 KRTCAP2 RPS2 SOD1 CCT3 TRAPPC2L

Column: pone.0138726.s006.xlsx-Immune_molecular_modules-NAMPT_mod
Genes (98): NRDC USP32 GNG10 PPP1R18 GCA NAMPT SRGN CDKN2D ACTR3 C5AR1 HSD17B11 BCL2A1 FCGR2A ECE1 FPR2 NUMB TDP2 PICALM ADAM8 PPP3R1 STAU1 ZNF267 JPT1 ABI1 GLT1D1 RAB5A RNF149 PTEN TLR4 LITAF SHOC2 GNAI3 RALB HNRNPH2 TOX4 FAM53C LIMK2 XPO6 CYB5R4 ARHGAP26 IPMK WBP2 H3-3B CASP4 RNF13 RTF2 CTBS BASP1 UBE2D3 ACTN1 GLUL RBM47 KPNA4 TLE3 TFE3 SLC22A4 UBAP1 ST3GAL2 ACSL1 STAT3 RYBP N4BP1 LPCAT2 UBE2B TUBA1A CHSY1 CCDC71L CYTH4 TLR1 RBM23 CYRIB SELL LMNB1 VASP LAMP2 DEDD2 LYN MXD1 ELOVL5 LRFN1 TSC22D4 RAB21 BCL3 SOD2 GK IFNGR1 SDCBP AQP9 RARA CEBPB HAPSTR1 COP1 CACUL1 GMPR2 CHMP3 SUSD6 SH3GLB1 FBXL5

Column: pone.0138726.s006.xlsx-Immune_molecular_modules-NENF_mod
Genes (100): COA4 PAFAH1B3 RTRAF PHB2 CCT3 CD48 PRPF19 MRPL11 MRPL45 SLC25A10 TMED3 TEX264 RAN EIF3D RUVBL2 MRPL43 LSM4 ATP5F1A COX6C COX7C CIAPIN1 CCT7 SNU13 ALKBH7 PYM1 MRPL37 APRT ATP5PO NENF HINT2 ARL2 ATP5F1D TMEM256 MDH1 ERGIC3 SELENOH EEFSEC C1QBP NHP2 NSMCE1 NDUFS5 HIKESHI COX16 BABAM1 SNRPD2 ATRAID NUTF2 C19orf53 BZW2 ATP5MC2 NDUFB11 PMVK MRPL57 MRPS24 CAMTA1 UQCRB SKIC8 RPS24 PHB1 NACA LAGE3 SSR4 EDF1 BTF3 MRPL24 MRPS28 MICOS13 TOMM22 MYG1 SNRPC EIF3K MRPL14 MRPS12 MRPL48 CCT4 MRPS23 MRPS34 UQCRH YIF1A NUDT1 TIMM13 KRTCAP2 DNPH1 UQCC2 ATP5MC1 NDUFAF2 MRPS35 HSD17B10 LCMT1 CLNS1A MRPS33 ECSIT EXOSC5 MRPS7 GADD45GIP1 NDUFAB1 MRPL34 PPP1R14B SRM MRPL58

Column: pone.0138726.s006.xlsx-Immune_molecular_modules-NOV_mod
Genes (96): TMEM154 SEC14L1 MPZL3 RPGR RMND5A PANX2 PBX2 REPS2 UPF1 CASC3 OSBPL2 DYNC1LI1 EPS15L1 PIGX RFFL ARAP3 STX3 IDS PLEKHG3 RASSF3 TMCC3 DPEP3 KIAA0232 CFAP92 PPP4R1 HECW2 C5AR2 NHERF4 OSGIN2 CDK19 ABHD4 PPP1R12B CRACDL RGL2 EPOR CTBS CPPED1 CYP4F3 TRAPPC14 DPEP2 AOC2 MSL1 ST6GALNAC2 SPAG9 RPS6KA5 TNFRSF10C IRAG2 DAPK2 IKBIP ABHD5 DHX34 NEDD9 TMEM71 HAL RAF1 CAMK2G MME DRC12 MPPE1 UBN1 VMP1 EEPD1 FAM174A SRPK2 RPGRIP1 CRLF3 HSDL2 CCDC125 XKR8 KY KRT23 AHCTF1 CEP63 PAIP2 ARHGAP25 TMCC1 TMEM43 RALBP1 RSBN1L SLC45A4 ADGRE3 FHDC1 F2RL1 NDE1 FOXO4 UIMC1 CBX1 ZDHHC18 CASS4 NDEL1 PIP4P2 MAP2K4 C3orf62 USP4 INKA2 CD46

Column: pone.0138726.s006.xlsx-Immune_molecular_modules-NPFF_mod
Genes (98): MCRIP1 ITGA2B ATP5F1E HCFC1R1 CYB5R1 ELOF1 TMEM102 ELMO3 SERF2 SHARPIN HBQ1 LYL1 CHMP6 TIPE2 BATF SPOCD1 ECHDC3 NAA38 RFXANK RABAC1 WDR83OS DNAJC4 AHSP RBX1 HBA2 TMEM86B PRTN3 MGAT4B ZNF524 ACOT8 HAGH NSUN5 SWI5 GUK1 EGFL7 IGFLR1 UBL7 FKBP8 TRAPPC1 C19orf25 ABHD11 KCNG2 TSPO PRADC1 NDUFC2 CTU1 RPP25L SMIM24 ELOB CUEDC2 UBXN6 WDR25 CLU UNC45A CHCHD1 TOR4A TMEM208 LYSMD1 KLF1 MRPL51 VKORC1 NPFF COG4 EXOSC4 ETFB GATA1 SMOX TMEM187 WDR13 BLVRB BLOC1S1 PPP2R1A GFUS HBM ZBTB45 CEBPE ROMO1 B3GALT4 FIS1 SPNS3 HMGCL NAA10 TESC FBXL15 PEX10 HSPB1 CA1 RNPEPL1 DCTN2 CDC34 ADORA3 GFOD2 OTUB1 HSD3B7 HBA1 TFPT SMIM5 VWCE

Column: pone.0138726.s006.xlsx-Immune_molecular_modules-NRG1_mod
Genes (98): KYNU VCAN CLEC6A TGFBI ARHGEF10L CRTAP SGK3 CD33 HOMER3 ANXA2 HNMT CTIF KDELR1 RAB34 LRMDA MARVELD1 HEXB CNTLN TPP1 TDRD6 FUCA2 INSR MITF NIBAN2 MAN2B1 SNX30 MGST1 SGK1 ASGR1 GAS2L1 S100A10 TRPM4 VENTX ZNF385A CMTM4 CREG1 DUSP3 CD36 CD1D MPEG1 ZC3H12C MRAS ZNF697 RUSC2 CPVL RNF217 NRG1 DLG4 NETO2 APP CCDC88A ASRGL1 CPAMD8 SLC43A3 FCN1 PID1 CD68 NHSL3 SRD5A1 VIM ADGRD1 TMEM205 CLEC10A ERMAP TMTC2 OAF TNFSF13 IQSEC2 PLA2G7 MS4A6A NAGA COMT RTN1 SGMS2 CPM SLC2A9 SLC46A2 UBXN11 SLC7A7 AIFM3 CARD9 ZFHX3 SLC44A1 LRP1 CD86 SLC27A1 SPTSSA LDLRAD3 CPNE8 ADAM15 FXYD6 IL17RC MAP2K1 PLCD3 ALDH2 AP1S2 CYFIP1 CCDC149

Column: pone.0138726.s006.xlsx-Immune_molecular_modules-OSGIN1_mod
Genes (99): VPS9D1 RABAC1 ARF5 MED11 CHMP2A FLOT2 IMPA2 SLC16A3 CD63 TMEM120A NARF PGLYRP1 MPP1 VSIR ZYX STXBP2 SERPINA1 MAP2K3 HCK BLOC1S1 S100A8 BRMS1 ZDHHC12 TYROBP ARPC4 B3GNT8 ARL8A PLIN3 F12 S100A11 NINJ2 TALDO1 GPSM3 CFL1 RAB11B CYSTM1 BSG CAPZB CLTB AURKAIP1 OSGIN1 BORCS8 RHOG ADGRG3 SPI1 SLC12A9 YIPF1 TBXAS1 PYCARD LILRA5 ARHGDIB TWF2 RAB1B ZNF787 ARRB2 ACAA1 CA4 PLIN5 IMPDH1 GRK6 CLIC1 ARL3 IL10RB MAP1S LRG1 DGAT2 FLOT1 RNF175 NQO2 CYBC1 GNB2 BCKDK PPP4C UBTD1 TBC1D10B ANXA11 ACTB PSMB3 FPR1 MAP2K2 TNIP1 MYL6 HCLS1 ZNF467 RGL4 S100A9 H2BC12 GMFG SEMA4A MAP3K11 G6PD TXNDC17 PSMD4 NOP10 SHKBP1 ALDOA GALK1 ATP6V0D1 LST1

Column: pone.0138726.s006.xlsx-Immune_molecular_modules-OSM_mod
Genes (90): JUNB TMEM167B FBRS DUSP1 HCAR3 ISG20L2 RHOB RBM47 ZNF487 ERGIC1 DCAF11 H2AC18 DNAJB9 FOXO3 CDKL5 H3C4 HERC3 CCDC9 MYH10 BTNL8 SPOPL PDZD8 RBKS DNAJC3 CCNG2 CFAP92 FOS CEBPB CXCL8 GAB2 CACUL1 NLRP6 PTGS2 AMACR SFN SOCS3 IER3 NHERF4 HCAR2 PPP1R15B IER2 KIAA0825 PRR33 GLA GNG10 CXCL1 KIAA0232 TREM1 ADM CRLF3 G0S2 KY MBD6 TMX4 HEXIM1 CHMP3 HOXA1 HAPSTR1 SESN2 NDE1 SUSD6 CBL H2AC20 RAPGEF2 H2BC21 MIDN SAT1 EIF4A3 ELL MON1B H2BC18 OSM GCC1 BTG2 ATXN7L3 ZFP36 H3-3B SOD2 COQ10B RAB43 B4GALT5 ZNF66 TAF7 CD46 GLUL ABHD5 RGS2 PNRC1 S100P CNTNAP3

Column: pone.0138726.s006.xlsx-Immune_molecular_modules-PDGFB_mod
Genes (71): LDHB HSPA8 DCP1B CD3D SIRPG PAQR8 CCDC85C TSPAN18 AMIGO1 PRDX2 LIX1L ZBTB9 GOLGA7B RORC GPR55 PDGFB KIFBP PYGO2 MORC2 SNPH IGFBP3 CD3G AGFG2 CD6 GRAP2 USP20 BEX3 TUBD1 UNC119B THYN1 ASF1A CD2 LCK AQP3 ATP6V0E2 IFT38 FAM78A IL7R PRKAR1B OGFOD1 GIMAP5 CD5 KBTBD6 TMEM204 PLEKHB1 TJP3 CDC14B HABP4 NCOR2 CD27 ANKH GIPC1 OLFM2 IL32 PERP TRIM35 GIMAP6 MRPL50 LIMA1 PCED1B GPR171 CD3E PRXL2B FAM171A1 LRFN3 MKS1 SIT1 CASP6 PLPP6 LDLRAP1 UBASH3A

Column: pone.0138726.s006.xlsx-Immune_molecular_modules-PDGFC_mod
Genes (97): TCAIM NLRC4 GRINA SNX3 EMILIN2 GNS NAIP ANKS1A GPR84 PDSS1 KCNE1 CYP1B1 FBXO9 HK3 COLGALT1 PARL SCPEP1 ENTPD7 ST6GALNAC3 GYG1 GALNT2 SLC25A40 SDHC FBN1 DLC1 AP3B2 AGFG1 TPK1 ADGRE1 PFKFB2 SLC25A24 KIAA0930 RNF146 IRAK3 DACH1 COPA TLR5 NTSR1 FKBP5 CYYR1 CAPN13 FAM20A APCDD1 KLF14 PCSK9 SMPDL3A OTULINL PDGFC DAAM2 GAS7 TDRD9 NCKAP5L VWA5A MS4A4A ANKRD34B SH3BGRL CD163L1 FAM89A OPLAH PGD ARG1 FCER1G FLVCR2 ECHDC3 CYP19A1 HGF CD163 SLC1A3 MROH6 CD44 C1orf162 ACER3 KCNMA1 GSR MYO10 TRPM2 GPR137B OLAH HPGD NECAB1 ZDHHC20 GRB10 SORT1 FAM151B PCOLCE2 STIMATE SPATC1 ACVR1B ITGA7 METTL9 EXT1 DDIAS LAIR1 TBC1D8 GBGT1 DRAM1 MCEMP1

Column: pone.0138726.s006.xlsx-Immune_molecular_modules-PDGFD_mod
Genes (97): SH2D1B POFUT4 F2R GNPTAB TSPOAP1 AXIN1 PRR5L ST8SIA6 COLQ PRSS23 TGFBR3 NCAM1 FCRL6 ADGRG5 PHLDB2 PDZD4 RGS9 CTSW UAP1 NUDT11 PCDH1 AKR1C3 MLC1 JAKMIP2 ABHD17A NMUR1 GZMA AKAP5 B4GALT6 BNC2 KLRD1 RHOBTB3 RASSF1 SSX2IP RUNX3 SLFN13 TRPV3 SPON2 NCR1 TOGARAM2 AUTS2 CHST12 FEZ1 ADGRB2 LRRC43 ZFPM1 PPP2R2B FGFBP2 SLC4A4 NCALD ARVCF CLIC3 VANGL1 MMP23B HOPX ENPP5 PDGFD SAMD3 CRIM1 PTGDR TFDP2 MVD ENPP4 CD247 KCTD10 ELOVL6 IL2RB CD160 AJM1 PRF1 ADGRG1 SGSM1 PODN ERBB2 LCN12 LLGL2 PYHIN1 S1PR5 MATK TBX21 OSBPL5 SH2D2A SLAMF7 ABCB1 CEP78 YPEL1 NKG7 MYBL1 GK5 PAFAH2 C1orf21 KLRF1 TTC38 TBC1D31 NPC1 TOX LIM2

Column: pone.0138726.s006.xlsx-Immune_molecular_modules-PDGFRB_mod
Genes (96): MLC1 PRF1 MMP23B ABHD17A PYHIN1 OSBPL5 TRPV3 CEP78 ADGRG5 C1orf21 RHOBTB3 LLGL2 KLRD1 GNLY ARHGEF12 NPC1 TBX21 NCR1 TSPOAP1 CARMIL3 DTHD1 AKAP5 ADAMTS14 S1PR5 FASLG MVD RMDN3 KLRF1 TOGARAM2 B3GNT7 ENPP4 LCN12 B3GAT1 RAB27B AUTS2 SBK1 DLG5 TFDP2 SLFN13 SLC1A7 LIM2 PODN PCDH1 RASSF1 SH2D1B PPM1L PDGFD HAVCR1 ARK2C GK5 ARVCF KIFC3 SGSM1 GZMB ADAMTS1 PRSS23 GFOD1 POFUT4 PHLDB2 TTC38 AJM1 PTGDR SPON2 GNPTAB ST8SIA6 CRIM1 C1orf174 SSX2IP TBC1D31 AKR1C3 RGS9 ERBB2 ELOVL6 SH2D2A MIB2 ERMP1 CHST12 NMUR1 LRRC43 CD38 CAPN15 ADGRG1 NCAM1 CERCAM ENPP5 IL2RB CHST2 PDGFRB YPEL1 KCTD10 B4GALT6 BNC2 PAFAH2 PIF1 RTKN CD247

Column: pone.0138726.s006.xlsx-Immune_molecular_modules-PF4_mod
Genes (99): MYL4 MIMS2 SPARC UBL4A GFUS OST4 UBB OLFM2 IFIT1B MFAP3L LTBP1 HEMGN MLYCD PEAR1 PTGDR2 RUNDC3A CMTM5 BEND2 CLDN5 FAXDC2 TNFSF4 H2BC11 UBXN6 AQP10 HBM GMPR MYL9 DMTN GYPC ELOVL7 ABLIM3 PCSK6 H3C10 UBA52 CTDSPL PBX1 XK NPRL3 ACRBP HBB CAVIN2 GNAZ ITGB5 TREML1 MAP3K7CL EGFL7 IGIP AHSP TTC7B GFI1B FSTL1 PTCRA GIMAP7 HBQ1 GATA1 ITGB3 GNG11 TSPAN9 TAL1 SPOCD1 ESAM PRKAR2B PF4 TMEM102 NT5M NRGN METTL13 SH3BGRL2 GUCY1B1 TMCC2 MRPL17 SMOX PGRMC1 ENKUR ZSWIM3 PLEK2 TMEM40 PF4V1 SMIM5 VWCE HMGCL FKBP8 PTGS1 MYLK PDZK1IP1 ITGA2B SMIM24 HBA2 PPBP AKAP19 TUBB1 CTTN GP9 MFSD2B MPIG6B SLC25A39 OSBP2 LFNG CXCL5

Column: pone.0138726.s006.xlsx-Immune_molecular_modules-PF4V1_mod
Genes (98): GATA1 GYPC MPIG6B TAL1 CAVIN2 SLC6A8 PCSK6 SELP IFIT1B MYLK CXCL5 ESPN ELOVL7 MYL9 MFAP3L UBXN6 FKBP8 ALAS2 VWCE XK ITGB5 SH3BGRL2 GFI1B MAP1A MYL4 CLU TUBB1 PF4 SPARC MEIS1 MIMS2 GMPR CMTM5 SPOCD1 PGRMC1 SMIM5 SLC25A39 ALOX15 ESAM RUNDC3A PRKAR2B H2BC11 RUFY1 NRGN TMEM158 PDZK1IP1 ENKUR H3C10 HEMGN OSBP2 BEND2 FSTL1 HBQ1 TMCC2 GNAZ AKAP19 HBM PEAR1 TNFSF4 ITGA2B TTC7B TMEM40 PTGDR2 NPRL3 DCAF12 GP9 TSPAN5 CTDSPL ABLIM3 CLDN5 FAXDC2 TPM1 TNS1 NT5M DMTN PTCRA CA2 LTBP1 ACRBP PBX1 TMOD1 SIGLEC8 PTGS1 TSPAN9 ALOX12 MFSD2B GUCY1B1 AQP10 PF4V1 GNG11 TRIM58 SLC4A1 ITGB3 SLC38A5 CTTN PPBP HBG1 TREML1

Column: pone.0138726.s006.xlsx-Immune_molecular_modules-PI3_mod
Genes (95): SLC15A4 PITPNA SLC22A1 NARF OAZ2 NFE2L2 PI3 AURKAIP1 CCDC71L GABARAPL2 H2AZ1 BID TNNI2 S100A11 STARD10 PSENEN PRR13 R3HDM4 GNB2 MED11 CEBPB SDF2 SOD2 ICAM3 MLF2 KCNK7 HNRNPH2 CASP4 YPEL3 ARRB2 TXN RTN2 NDUFB6 VASP CHMP2A RAP1A GNG10 ARHGDIB MMP25 CYRIB UBE2M MTHFS NUDT5 ROPN1L RAB5A CDC123 GNAI3 IFITM2 DOK4 BCL2A1 UBE2R2 UBE2B TZMP1 INAFM1 RILPL2 DEDD2 FPR1 CYTH4 TSEN34 PCBP1 NAMPT GPSM3 LITAF DNTTIP1 ANAPC13 MYL12B JPT1 SDCBP DGAT2 C5AR1 LY96 NOP10 CMTM2 FAM209A CYP2D7 BASP1 SFN DHRS12 CXCL6 NCF4 HOXA2 NINJ1 CDKN2D SLPI TAGLN2 NECAB2 BCL3 CFAP45 SRGN TREM1 CHRNA10 PROK2 GLT1D1 IFNGR1 TUBA1A

Column: pone.0138726.s006.xlsx-Immune_molecular_modules-PLAU_mod
Genes (98): MARCKS VEGFA RRP12 MCOLN1 CATIP COXFA4L3 SNAI1 PLK3 TRIB1 SPATA2L UBC PHACTR1 RIT1 VPS37C TPM3 RELB PLAU BNIP2 GPCPD1 TPM4 KDM1B MNT HK2 PFKFB3 YTHDF3 OLR1 FTH1 CHMP4B GLA RHEB C17orf107 TNFRSF12A VAMP3 HIF1A MAPKAPK2 CCRL2 TPD52L2 LACTB RAB1A CARD19 STX12 AKIRIN2 LAPTM4A PLEK ARF1 COTL1 TRIOBP IVNS1ABP ATP6V0C CCNK CCDC9 HPSE DDIT3 DNAJB12 TCF7L2 CDC42EP3 RELT PIM3 RNASEK SRA1 ETS2 CXCL16 CCL3L1 THEMIS2 FCAR TMEM88 ZNF787 RILPL2 TNFRSF1B RHOA MED29 ICAM1 ATG7 IER3 CHMP2B AZIN1 SQSTM1 ZMIZ1 C9orf72 ARF4 C5orf58 GABARAPL1 ASAH1 SH3GL1 PNPLA8 PGK1 PPIF GADD45B PLAUR CWC25 TNNI2 PRELID1 ETF1 PTPRE JDP2 MAP1LC3B VDR SLC15A3

Column: pone.0138726.s006.xlsx-Immune_molecular_modules-PNOC_mod
Genes (89): COBLL1 ABCB4 RABEP2 ZNF821 IL7 P2RX5 NIBAN3 BEND5 TPD52 CD19 USP6NL POU2AF1 PNOC TMEM156 STRBP BLCAP BCL7A QRSL1 FBXO10 FCRLA E2F5 PPP1R14A DERL3 VPREB3 CPNE5 MS4A1 BANK1 CNR2 PLPP5 NXPH4 OSBPL10 FCER2 BACE2 TOP6BL CLMB HLA-DOB DYRK4 C11orf24 SYNPO CD22 CD79B SMC6 SWAP70 CD40 MEF2C DENND5B HLA-DOA TCF3 CDCA7L ZNF860 STAP1 CD72 DPF3 FADS3 TCF4 KMO SPIB BLNK CD79A CYB561A3 RALGPS2 PAWR SAV1 TCL1A GUCD1 CCDC106 EBF1 SEL1L3 PKIG GNG7 TSPAN33 SNX22 LARGE2 PAOX IGLL5 PMEPA1 FCRL2 LARGE1 BCL11A BLK TSPAN13 IFT57 SYBU MOB3B BEND4 DYNC2I2 ZCCHC7 PDLIM1 KLHL14

Column: pone.0138726.s006.xlsx-Immune_molecular_modules-PPBP_mod
Genes (100): TUBB1 CLDN5 SPARC ITGB5 PROS1 PDZK1IP1 TTC7B NRGN UBA52 ESAM HBB MYLK GATA1 SPOCD1 H3C10 GNG11 HBA2 LTBP1 ACRBP RUNDC3A AKAP19 CTDSPL MPIG6B CXCL5 HBG1 OLFM2 GUCY1B1 TMCC2 GMPR OSBP2 HEMGN TMEM40 LFNG GP9 PF4 CTTN TSPAN9 VWCE HBA1 GYPC IGIP MYL9 GNAZ MFAP3L PTCRA PBX1 H2BC11 GFUS ABLIM3 PGRMC1 XK GFI1B MYL4 IFIT1B SIGLEC8 DMTN PTGDR2 HMGCL SMOX OST4 PTGS1 UBB MLYCD EGFL7 TMEM102 MAP3K7CL TNFSF4 ENKUR PDE5A CAVIN2 MFSD2B PEAR1 TREML1 PPBP AHSP ZSWIM3 HBQ1 MRPL17 GIMAP7 FAXDC2 CLU CMTM5 PF4V1 PCSK6 C12orf76 TAL1 BEND2 PRKAR2B ITGA2B FSTL1 ITGB3 ELOVL7 SMIM24 UBL4A SMIM5 NT5M AQP10 SH3BGRL2 UBXN6 METTL13

Column: pone.0138726.s006.xlsx-Immune_molecular_modules-PROK2_mod
Genes (98): GPR27 SLC25A44 FBXL5 CYTH4 VAPA RNF149 AQP9 VASP PROK2 BCL2A1 CXCR2 PTPRJ GNG10 FLOT2 CYRIB THOC5 ANXA3 ADM SH3GLB1 LRP10 MAPK3 GK CEBPB UBXN2B NIBAN1 CNN2 HSPA1A DGAT2 FRAT2 NAMPT ADAM8 PPP4R2 ANP32A BCL3 NCF4 UBE2B UBE2R2 STAT5B EIF4E3 SRPK1 MSRB1 DHRS13 IFNAR1 QPCT XPO6 DOK4 TXN R3HDM4 CANT1 GPSM3 PDK3 RTN2 RALB CDKN2D DHRS12 FLOT1 RASGRP4 FAM53C JPT1 DHRS7 SOD2 NARF MXD3 CDC123 EGLN1 MTHFS USB1 FCGR2A C5AR1 MBOAT7 LITAF CCNJL LIMK2 ACSL1 GCA PPP1R18 RTN3 KCNJ15 SLC22A4 C1RL FPR1 LRFN1 HNRNPH2 SDCBP ECE1 UBAP1 BASP1 TDP2 ROPN1L NRDC MBOAT2 GNB2 OSTF1 GLT1D1 ST3GAL4 MAEA TSEN34 FPR2

Column: pone.0138726.s006.xlsx-Immune_molecular_modules-RABEP1_mod
Genes (94): TPD52 BCL7A MS4A1 CELSR1 PIK3C2B ADAM28 TCF4 SEL1L3 EIF2AK3 LAMC1 PPFIBP1 FARP2 KCNH8 CD19 HIP1R RAB30 MGAT5 DPF3 ZDHHC23 RABEP1 CDCA7L FCER2 PLEKHG1 LARGE1 COBLL1 TSPYL5 FCRL2 COL19A1 HLA-DOA CNR2 EBF1 CYP2U1 TNFRSF13C FADS3 LAMA5 RASGRP3 GNG7 KHDRBS2 AFF3 CD40 TCF3 MAP3K9 KLF8 STAP1 NUP88 KLHL14 ZCCHC7 PAWR PNPLA7 TIMELESS C12orf42 LARGE2 ZNF711 STRBP TOP6BL CXCR5 CD22 MATN1 PRDM4 SAV1 SNX22 DENND5B AGPAT5 GGA2 BIRC3 PAX5 BACH2 USP6NL BCL11A SLC9A7 TAPT1 FCRL1 SIPA1L3 ITPR1 CCDC191 QSOX2 NEK8 NIBAN3 RALGPS2 BEND4 DDR1 E2F5 SCN4A SNX25 ZNF860 BANK1 SMC6 SCN3A PLPP5 TRAF5 BLNK PTPRK DMXL1 ABCB4

Column: pone.0138726.s006.xlsx-Immune_molecular_modules-RABEP2_mod
Genes (95): SLC6A16 CCDC106 PAWR E2F5 CD79A SAV1 EIF2AK3 SLC17A9 POU2AF1 HIP1R CRIP3 FAM3C CCDC191 HLA-DOB RASGRP3 MS4A1 RABEP2 FBXO10 FCER2 BEND5 ZNF860 SMC6 CD22 SNX22 QSOX2 C11orf24 DYNC2I2 SNX25 CYP2U1 DOK7 PMEPA1 GEN1 ADAM28 DPF3 TIMELESS FADS3 KLF8 STRBP QRSL1 LAMA5 ZNF711 CD40 BCL11A BLNK SPPL2B GGA2 FCRL1 STAP1 CXXC5 NUP88 ZDHHC21 TOP6BL OSBPL10 AFF3 TCF3 DENND5B FARP2 SIPA1L3 EBF1 NEK8 ZNF821 DYRK4 TAF1A DEXI BEND4 TNFRSF13C BANK1 FFAR1 ZDHHC23 TRAF5 ABCB4 DERL3 TMEM156 BLK BCL7A TCF4 KHDRBS2 CDCA7L P2RX5 TPD52 PKIG FCRL2 CR2 LARGE2 PLPP5 RHOBTB2 SCN4A CD19 PAOX KLHL14 CD72 HLA-DOA NIBAN3 RABEP1 CNR2

Column: pone.0138726.s006.xlsx-Immune_molecular_modules-RETN_mod
Genes (97): HSPB1 LAIR1 HSD3B7 ACOT8 VAT1 PGD KCNG2 ROM1 PLTP GYG1 AGPAT2 MROH6 NTSR1 GBGT1 KLF14 PLAC8 OPLAH NCKAP5L DNAJC4 HCFC1R1 FCGR1A C3AR1 RETN AP3B2 MLLT1 IL1R2 IGFLR1 PARL GRINA TSPO TMT1B GALNT14 NUDT22 GPR84 LRPAP1 RGL4 TRPM2 LILRA5 MOSPD3 SLC51A ARHGAP4 GALNT2 ZDHHC19 ECHDC3 PDSS1 CEBPE PPM1M ITPKC PCSK9 C1QB GPR137B CYYR1 CYB5R1 C1QA CD163 PNPLA6 FFAR3 BATF PRADC1 RABAC1 CYP19A1 SIL1 OSCAR FAM20A PCOLCE2 CEACAM4 HP CTSD POR MS4A4A MMP9 SLC66A2 FERMT3 FCER1G BLOC1S1 CD63 EXOSC4 TIMP1 GRB10 FLVCR2 CD163L1 ITGA7 S100A8 LCN2 STXBP2 C1orf162 COL17A1 GAPDH LTB4R S100A12 NANS SEMA6B ABHD11 MCEMP1 VSTM1 CWF19L1 QSOX1

Column: pone.0138726.s006.xlsx-Immune_molecular_modules-RNASE2_mod
Genes (99): FAM20C PLA2G4A NANS PRICKLE4 YIF1B CD36 RNASE2 RASL11A E2F2 IDH1 PGAM1 SLC28A3 GNA15 P2RY1 ALDH3B1 ADAMTS2 FZD5 GBGT1 MARCO ALDH4A1 TRPV4 MGST1 MS4A4A ADISSP TP53I3 DCTN2 PLA2G15 ADAM9 LOXL3 CAPG FZD1 NT5DC2 STEAP3 MYO7A GASK1B PKM ENO1 LAMTOR2 GRN SDC3 CD163 PNKD TCN2 KDELR1 KCTD12 BCAT1 GPER1 VPS25 GSTO1 ITGA9 CLTA CD14 PTGFRN CTSB STAB1 PLCB3 HK1 RAB13 SMCO4 C1QB ABHD8 MGST2 NIBAN2 KIAA0930 CD300C CTSD RNASE1 ACP2 ADGRE1 MSR1 HMOX1 LIPA VSIG4 FLT3 MERTK SH3PXD2B TMEM144 OLFML2B MMP14 YWHAE ALOX15B LTA4H COL8A2 LGALS1 C1QC CDK5 TBC1D2 PLTP C1orf162 CREG1 ASGR2 FSTL3 AP2S1 GAPDH QSOX1 CTSA FBP1 C1QA UQCRC1

Column: pone.0138726.s006.xlsx-Immune_molecular_modules-S100A6_mod
Genes (100): CAPZB RTN4 CHMP4B RBP7 FCGRT PYCARD TWF2 MTMR14 TBXAS1 SERPINA1 GALK1 GNG5 ALDOA CLTB TRAPPC5 STX10 TXNDC12 PSENEN ZDHHC12 HSBP1 LAMTOR1 PSMD4 GNAI2 RHOA AIF1 COPE ATP6V0D1 SPG21 S100A6 FKBP1A CINP EDEM2 OS9 ARF1 ARPC3 TXNDC17 AP3S1 PTTG1IP CD300LF BCKDK IFNGR2 LST1 ANO10 TPD52L2 CEBPD GLIPR2 C19orf38 DECR1 ARF5 ZMAT5 POLR2J ACTB HEBP2 TMEM59 S100A4 PSMB3 CLEC4A ATG7 PRELID1 ATP6V0B SRA1 BRI3 CLIC1 TOM1 RENBP PRCP TYROBP COTL1 ARPC1B ATP6V1E1 SCNM1 ATP6V0E1 NDUFB1 CFP MSRA FAM32A SUMO1 CFL1 CNPY3 ZBED11 ZNF787 ARPC1A AGTRAP TIMP2 SDHB S100A11 MSRB2 RAC1 FTL ATP6AP1 OAZ1 TKT HS1BP3 CSTA RNF130 GABARAP BST1 CALM2 IL10RB ARPC4

Column: pone.0138726.s006.xlsx-Immune_molecular_modules-SBDS_mod
Genes (93): DIS3L2 NAA38 EXOSC6 NR2C1 TAF3 UTP15 DBF4 P4HTM TSPYL2 NSMCE3 CFAP20 HNRNPDL TOE1 SUPV3L1 TSR1 LRIG2 ZNF558 TCP1 ORMDL1 ZNF639 MRPL32 WHAMM KANSL2 NAF1 ATG14 ITFG2 SRSF3 PIGH WDR43 MED10 PNO1 PYROXD1 ANKRD13C EHBP1 CENPC SNRPA1 NRIP2 FASTKD2 NSMCE4A ILF3 MAPKAPK5 MBIP DNAJC27 SRSF7 DVL1 FAM133B SIVA1 TPP2 PMPCB KLHL20 ACBD6 RPL21 RPF1 MAK16 NGDN EIF4A2 TMED4 MRPS30 CDK5RAP1 PAQR3 DLG1 USP16 UBE2G2 THUMPD1 COIL SBDS POLR1C BTG3 HNRNPH1 PIBF1 LTV1 QRICH1 SUPT7L DDX24 NR1D2 KRR1 AEBP2 PCED1A DPH1 RABGGTB NOM1 HNRNPA1 NUDT15 GORAB PARP6 TYW1 RBMX NOP58 RBM17 COPS2 DNAJC2 CCDC59 PTCD3

Column: pone.0138726.s006.xlsx-Immune_molecular_modules-SCGB3A1_mod
Genes (73): RPS28 ANKRD30BL TOMM7 NUDT2 PEX39 SUSD4 FLT4 EDA CDC37L1 NUDT16L1 SUPT3H GREM2 C1orf35 NDUFB4 ZNHIT3 RPP21 CWC15 LEPROTL1 IL23A FXYD7 LRRN3 RPL36A NR1D1 TECR NANOS1 C19orf53 BCAS2 MTFP1 PASK SEC14L2 C18orf21 DCTN6 RPL14 RPL36AL RPS29 LTK MCOLN3 CIB1 AIP PLEKHA7 LYPD3 LSR GFPT2 TCAF2 CFAP68 GSTM3 FLT3LG LMNA BEX2 WHRN TSPAN15 NFU1 KRTCAP3 SGF29 HSBP1L1 C15orf61 ITM2A CRIP2 RPS12 IL4I1 CAMK2N1 NOSIP GPR15 ZBTB46 PCSK1N H1-4 SCGB3A1 FAM162A RPL36 CFAP36 STXBP1 B4GALNT4 CA6

Column: pone.0138726.s006.xlsx-Immune_molecular_modules-SECTM1_mod
Genes (99): ATG3 TAPBP MBOAT7 JPT1 PLIN3 APOBR MOB3A DECR1 TNFRSF1A STAT5A TOX4 OS9 PPCDC MXD3 GPSM3 STX10 CSF3R ITPK1 UBE2D3 FCGR2A FPR1 SUPT4H1 PRR13 SERPINA1 VSIR RALB VAV1 WAS GNAI2 PPP1R11 YIPF1 LSP1 C1GALT1C1 RAB24 PPP4C GMPR2 MSRB1 IFITM2 CYTH4 OGFR CHMP2A CARD16 PAK1 LYRM1 ST3GAL2 RNF149 SLC43A2 TYROBP PFKFB4 ARHGAP27 VASP TNFRSF1B RTF2 SECTM1 PTPN6 GLIPR2 UBAP1 PRMT2IP RARA GSN NFAM1 BID SPI1 MAP3K11 CASP1 ARRB2 RHOG GNB2 PLEKHO2 ARLN MYD88 NADK GNG5 CLIC1 SRGN THEMIS2 TSC22D4 MVP IL10RB TCIRG1 TFE3 WBP2 RGS19 CASP4 LY96 ARPC5 PSMB8 TOR1A LYN SQOR HCK HSD17B11 MLKL CAPZA1 RNF13 CD53 GBP2 NCF2 SLC16A3

Column: pone.0138726.s006.xlsx-Immune_molecular_modules-SEMA3B_mod
Genes (98): MAP3K5 CFAP58 EPHB1 RNF149 TLR1 IFITM2 TREML2 GBP2 AQP9 ECE1 CASP5 CHSY1 GLUL FAS RGS2 SRGN SIPA1L2 HLA-C PTPN6 GK APOBR SEMA3B TFE3 ZNF200 TMEM132D SHISA5 ABI1 SELL RAB5A LRP10 CYTH4 MEFV ASPRV1 MNDA AP5B1 UBE2D3 NRDC LGALSL CCDC71L RNF13 CASP4 FAM53C HLA-E IRF2 NT5DC4 CYRIB NLGN3 REM2 SMCHD1 FFAR2 RNF19B BAZ1A GMPR2 BTN2A1 TMUB2 PTEN NAMPT IFRD1 RBM23 PELI1 LYN PRMT2IP WIPF1 ITPK1 N4BP1 LYRM1 H3-3B CADM4 RARA XPO6 NT5C2 TOX4 MXD1 LRFN1 USP15 NADK SCLT1 CSF3R SLC9A8 FBXL5 SLU7 NFIL3 LIMK2 RALB ST3GAL2 WBP2 BCL2A1 TSC22D4 ST8SIA4 FCGR2A CIRSR VASP CTBS RTF2 ARHGAP26 SAT1 C5AR1 SIGLEC5

Column: pone.0138726.s006.xlsx-Immune_molecular_modules-SEMA3C_mod
Genes (100): SH2B3 AOAH LAPTM4A CD302 LEPROT S100Z DGKG NEU1 STX12 ADAMTSL4 CUX1 GPR107 TK2 LOXL3 IL18 DPYD KDM1B TPP1 APLP2 DAPK1 CCDC149 PLD1 SPATA6 SEMA3C CDC42EP4 ZNF697 ZCCHC24 STS TET3 SLC31A1 KCTD12 FGD4 TOR2A HAAO SGK3 VAMP7 PLEKHB2 CHP1 MFSD1 DENND1A HFE SLC24A4 INPPL1 HEXB ZFAND5 AKIRIN2 GDAP2 GLB1 CTSS AP2A1 TM9SF4 PLXDC2 LRRFIP2 ANKRD50 PDLIM5 DUSP3 ZC3H12C NUDT16 KLHL18 CREG1 TMEM170B ARRB1 TNFSF13 ADAM9 PVR MAPKAPK3 EVI5 PPM1H HADHB AZI2 AGO1 NACC2 RNF217 CTNNA1 LTBR DMXL2 PSAP FAM110B ZNF804A ARSB ATP6AP2 TMEM167A LATS2 SPECC1 SLC2A9 ZDHHC7 TPCN2 SNAP29 MACROH2A1 KCNK6 NKIRAS2 JAG1 GLIPR1 VAMP3 ZBTB47 KSR1 SULF2 SSR1 SLC49A3 TRIQK

Column: pone.0138726.s006.xlsx-Immune_molecular_modules-SEMA3G_mod
Genes (94): SEMA3G FBXL8 TNFRSF4 USP46 AQP3 NFRKB HAPLN3 ADTRP HSF4 GREM2 FBXL16 SPIN3 MAL PLD6 ALS2CL IL2RA GLB1L3 VSIG1 CD5 RTKN2 TSPAN18 FHL1 ACVR1 AXIN2 CEP170B REXO2 FBLN7 CFAP36 TRIM46 INPP4B SUSD4 RNF207 TJP3 DGKA LINS1 ICOS DUSP4 SGPP2 PI16 GALT SESN3 CCR4 SLAMF1 DPP4 MCF2L2 ATP8B2 MFHAS1 FAM13A CACNA1I BAG3 TRADD GOLGA7B ANK3 TBC1D4 PTPN13 KANK1 NOS3 PPP1R3F IGSF9B CNTNAP1 RCAN3 TSHZ2 TTC39C CD40LG CTLA4 PLCL1 TRAT1 AP3M2 FAAH2 ZDHHC11 ST8SIA1 IL11RA ADAMTSL5 SARDH GCNT4 CD28 DACT1 CDC14A MAF FOXP3 TNFRSF25 THEM4 MDFIC MCOLN3 HLF GRPEL2 LRIG1 HKDC1 ISM1 TMEM116 MINK1 ST6GALNAC1 GPA33 FHIT

Column: pone.0138726.s006.xlsx-Immune_molecular_modules-SEMA4A_mod
Genes (100): CAPZB RAB7A SIGLEC9 CKAP4 PLEKHO2 RAB31 GNAI2 PFKFB4 IMPDH1 PGD DEDD SLCO3A1 ALOX5 FLOT2 MPP1 TMEM33 YIPF1 SEMA4A ACAA1 UBAP1 HCK IL10RB TRIM8 ZNF787 CAMKK2 EDEM2 OS9 GLIPR2 ARRB2 OPRL1 ARL8A SHKBP1 GBA1 TIMP2 IL17RA SLC12A9 DOK3 ACTB ZNF467 HCLS1 TMEM127 LRRC25 SERPINA1 ZBTB7B ANO10 TNIP1 S100A9 SLC16A3 SLC11A1 GPR108 XRN2 LILRB3 TLR2 DYSF RASGRP4 ANPEP MAP3K11 CSF2RA LCP1 SLC9A1 RAB1B PTTG1IP BST1 RTN3 IMPA2 RHOG ARL11 PYGL PSEN1 LILRA6 WAS UBA1 RGS19 PRKCD NINJ2 MKNK1 ARPC5 TCIRG1 VSIR ZC3H3 SIRPA S100A11 PLIN3 MAP2K3 CYBC1 RBPJ FGR CAP1 USB1 FLOT1 ZYX SPI1 GNB2 TBXAS1 NFAM1 TBC1D10B CAPZA2 G6PD UBTD1 ATP6V0D1

Column: pone.0138726.s006.xlsx-Immune_molecular_modules-SEMA4B_mod
Genes (100): MARF1 MKNK2 IRAG2 KANSL1L TCTN1 ADAM19 NGLY1 AMN1 MBD4 INTS3 PRKAB1 HVCN1 MFN1 RUBCNL CIPC RIPOR1 DBNL GUCD1 PIP5K1B AMPD3 IL4R TBC1D1 STX7 ITSN2 ORAI2 TBC1D22A WWC3 MGME1 CAMK1D GTF2I AFTPH RRM2B RNF141 DEF8 EFCAB12 CREB1 PARVG CHERP ATP2A3 LIG4 SYK BMP2K ZNF189 GAB1 FCHO1 PLCG2 TEPSIN ZNF274 CLASRP RRAGC BLOC1S2 PXK IQSEC1 MTMR10 VCPKMT SLC35E3 UTP6 TIGD7 PPP3CA RCSD1 RBM5 PPP1R9B CDK14 DLGAP4 CLCN4 THRAP3 HHEX TP53INP1 GPR160 TLR10 PRKCB ZCWPW1 PTK2B WASHC4 SH2B2 TREML2 DHTKD1 MICAL1 ZBTB18 MTMR4 TESK2 CBFA2T3 CD37 WDFY4 TFEB SEMA4B LINGO3 ZNF296 ELOVL5 PLEKHF2 TP53I11 IWS1 KIAA0040 ARHGEF2 KDM4B PLEKHA2 RNF41 HDAC5 POLD4 MYO7B

Column: pone.0138726.s006.xlsx-Immune_molecular_modules-SEMA4C_mod
Genes (96): PAFAH2 NCKAP1 DOK6 CACNA2D2 ARL4C MTERF2 POGLUT3 ITPRIPL1 TTC22 BCR MYBL1 ARHGEF3 CDH24 RASA3 PLCH2 TGFBR3 AUTS2 CELSR2 TSEN54 STK39 PTPN4 RNF125 TBC1D31 SUN2 FKBP11 ADGRL1 EBF4 OTUD7B CROT TXK CHPF HLCS TMEM181 DENND4C GAREM2 CD7 ZAP70 SLA2 RASAL3 DTX3 SBK1 NPTXR SSBP3 ADHFE1 LLGL1 KLHDC4 RUNX3 DENND2D SEMA4C EIF5A2 GFI1 PDZD4 SH2D2A TIMM29 LLGL2 SAMD3 ATP10A ADAMTS10 OSBPL3 ZNF831 ELOVL6 ABCA3 SLFN12L ADA TTC39B TFDP2 RORA SLFN13 ZFPM1 ST6GALNAC6 BCL9L CRY1 NPC1 P3H4 CD226 ABHD17A ESYT2 STAT4 NLRC3 DHRS3 PRKCH NFATC2 INPP4A TNIK TOX CD247 SIGIRR HOXB3 SYTL2 NCALD AK1 PYHIN1 PPP2R2B TRIM17 ZFYVE28 BIVM

Column: pone.0138726.s006.xlsx-Immune_molecular_modules-SEMA4D_mod
Genes (99): RESF1 CASS4 LRRK2 UNC13D TNFRSF10C PPP1R18 TECPR2 FMNL1 RFFL IGF2R CFLAR SEC14L1 NEK7 XPO6 RAF1 ST6GALNAC2 NUP98 CAMK2G PIK3CD LRRC4 IP6K1 LRP10 MARK2 ALPK1 MINDY1 SLC25A44 FOXO4 PPP1R3B UBN1 EGLN1 LCP2 MXD1 BTN2A1 CXCR2 SVIL ARHGAP30 CANT1 NUP50 SEMA4D STX3 NLGN3 CEP63 SLC6A6 TMEM154 FYB1 OSBPL2 MAP2K4 RNF24 ARAP3 IL6R CARD8 CELF2 CRLF3 WWP2 PREX1 NEDD9 STAT3 CD46 UPF1 MSL1 RNASEL CXCR1 MAML1 ARHGAP26 GMIP ACOX1 HAL DHX34 NBR1 DENND3 DENND5A ZNF674 RIPOR2 DOCK5 WIPF2 RASSF3 DGCR2 SUPT20H CSF2RB REPS2 ATG16L2 MEFV PBX2 WIPF1 AHCTF1 C5AR2 C3orf62 LRFN1 NOTCH1 SLC45A4 TMEM43 ARHGAP25 UBR2 ZDHHC18 SORL1 N4BP1 MYO1F ACTN1 FGD3
